Paper: PMC9789591 (part 1 of 4)
Gene lists read by software from the paper's tables and supplementary files (Rummagene). Names were converted to human gene symbols, whatever the organism studied; row order is not kept.

Column: 12936_2022_4411_MOESM5_ESM.docx-0-Gene_symbol
Caption: (i.e., genes associated with absolute log2 fold change > 1 and adjusted Pvalue < 0.0**5**)  Additional file 5. Most up- and down-regulated genes in primary rhesus macaque hepatocytes infected with P. cynomolgi schizonts in comparison to uninfected samples. Supplemental table associated with Fig. 1
Genes (49): CLIC2, FBLN1, SOAT2, LGALS4, SIRPB2, SYTL5, TDRD6, DOCK10, CCL19, H4C3, APOE, RGS1, ACKR4, STAC, C2CD4C, RANBP3L, RHBG, CPT1B, MXRA5, RADIL, HOXB9, SLC17A8, CXCL9, MAP2, C1orf210, RGS2, RND2, VILL, LGALS7, AQP7, DOCK11, FXYD2, DKK3, DLG2, SLC25A47, ARK2C, STRA6, ADH7, IDO1, GPR65, MRC1, CXCL11, RGS18, DNAAF19, CLIP2, MYBL1, SLC12A5, FXYD1, NPB

Column: 12936_2022_4411_MOESM14_ESM.xlsx-Common_Annotation-MyList; 12936_2022_4411_MOESM14_ESM.xlsx-Common_Annotation-Gene_Symbol
Caption: elongation, TRBP containing complex, ribosome biogenesis and oxidative phosphorylation (Fig. 4D and Additional file **14**)  Additional file 14. Venn diagram analysis lists, term annotation and Metascape pathway enrichment analysis for significantly downregulated genes in primary rhesus macaque hepatocytes infected with schizonts in comparison to uninfected samples or uninfected bystander (negative) cells. Source data associated with Fig. 4
Genes (388): UXT, ZNHIT1, MRPL28, RPL10, GAMT, TRIP6, SLIRP, GET3, CNIH2, BMP7, COXFA4L2, DYNLRB2, RPLP1, ERF, CDKN2A, NDUFB11, GATD3, SH2D3A, ROGDI, HDHD5, PAFAH1B3, TNFRSF12A, H2AJ, SLC25A47, PSMB3, ATP5F1D, RPL13A, NME1, MRPL4, ZNF500, GFER, SLPI, CYTH2, C1orf210, BCAS4, GCHFR, MMP11, RPS15A, FBL, RPL17, SCAND1, LIMD2, RTKN, TMEM238, C1orf122, RPS9, ATP5MC1, TMSB15A, MIF, C8G, ACER1, DGCR6, PTMA, GNB2, PTDSS2, EEF1D, CCDC124, RPL19, COX7A2, ENKD1, BAX, RPL34, QPCTL, POLR2L, ADRM1, UBA52, DEGS2, SH3GLB2, SYTL1, DDT, HOXB9, CD74, DYNC2I2, NME1-NME2, CIB2, ID3, RPS10, MZF1, GJB4, ATP5MC2, WDR45, RPS17, RNF5, SCTR, PRDX5, FKBP11, NPM3, RPL39, OXT, NDUFB9, KRT19, GNAT2, TMEM205, APRT, GPX1, STAR, RPL29, NME3, DNAAF19, YIF1B, RPS28, RPL36, HLA-DMB, LSM2, CRYAB, ZNRD2, PSENEN, WDR86, FKBP2, AKR7A2, ROMO1, CHLSN, DES, POLR2I, LEAP2, DNTTIP1, EFNA4, RPS18, MRPL55, SNRPB, RPL18, TWF2, TOMM40, RPL13, DDX49, RFLNA, APOE, RPS23, EIF6, RPS27, RPL22L1, WDR83OS, ATP6V1F, CRYL1, SACK1F, PHGDH, HSPBP1, HINT1, RPL18A, RPSA, LSM7, NT5C, PFDN5, TM4SF5, RAB34, RIPPLY1, ARF5, PGLS, CENPM, ASGR2, WDR18, TIPE1, SNRPD2, ATP5MF, TSPO, VPS28, EIF3F, MS4A8, MICOS13, ARK2C, TMSB10, HPX, RNASEH2C, TIMM13, TIMP1, EMD, NOP53, CLDN3, PSMB6, EXD3, RPL35, MT2A, TMEM176A, YDJC, MPDU1, BBC3, OSCP1, RPLP2, PEX11G, RACK1, COX6A1, EXOSC4, FAU, MLST8, CUTA, RPS15, AMBP, STRA6, BCL7C, NME2, U2AF1, RPS20, HLA-DQB1, MT1M, PMVK, BIK, SERPINA4, DDAH2, NUTF2, MRPS12, RGS14, ATOX1, MDK, TMOD1, KRTCAP2, REX1BD, GIT1, RPLP0, SIGIRR, KCNG2, B9D2, RPS16, RNF181, CCL16, KIF22, RPS13, AKR1A1, HYI, LAMTOR4, NUDT16L1, SPHK1, SLX1B, KHK, RND2, NR0B2, CDC34, IMMP1L, NDUFS7, HOGA1, RPS14, EIF4EBP1, LGALS9C, TPI1, SF3B5, HLA-DMA, RHOD, SLC25A6, TRAF4, FCMR, ETV7, GEMIN8, RASL11A, NSMF, PPIE, GLB1L2, CLDN7, ARSI, RNH1, KDF1, RPL41, C12orf57, ETFB, DCTPP1, NAGK, COMTD1, RPS2, ATP5MG, CAPN6, ARPC1B, MAD2L2, ATAD3A, RPS5, MVB12A, LGALS9, EVA1B, PRMT1, SAPCD2, SSR4, DAXX, MRPL37, H4C3, TMEM82, IRF7, EIF5A, RPL37, ECH1, MASP2, TRMT112, SAMD14, AKR7A3, THOC6, NELFE, RPS21, RPL12, BANF1, LTB, IFITM2, MCAT, TMEM35A, MRPL52, SIVA1, SEC61B, NDUFA13, NPB, COX4I1, FBXL15, RPL27, SLX1A, ASGR1, TMEM208, RPL24, FUS, CHKB, FOXA3, CARHSP1, H1-4, POLR2F, RPL28, CCDC3, PTRH1, RPL37A, MRPL24, TMEM258, S100A1, TMIE, DCXR, PRRG2, EPO, GALK1, UQCR11, CFAP410, FLYWCH2, FBLN1, RAB43, ST3GAL4, TMSB15B, LGALS7, TEKT2, FBXW9, RPS11, PLPP2, ABHD14A, PEX16, RPL32, RPS26, GRAMD2A, GFUS, CAPNS1, CCL21, MT1X, MRPL17, DDX41, POLD2, MRPL23, ISOC2, PHPT1, UBXN11, RPP25, FKBP10, TESC, MRPL12, TREH, LAGE3, COPRS, MRPL53, EEF1G, RPS29, NDUFA11, RPL8, UBTD1, LGALS4, IL2RG, CYB5A, COX6B1, RPL23A, MRPL2, DPM2, MT1E, HLA-DRA, STYXL1, SLC52A1, RNASEH2A, HLA-DRB1, SOCS1, SLC22A1, DUSP23, CHCHD5, LRG1, RPL27A, UBL5, SDSL, ESPN, IFI27L2, RPL39L, RPS19, LRRC73, MT1H, MGMT

Column: 12936_2022_4411_MOESM14_ESM.xlsx-vs_uninfected_only_Annotation-MyList; 12936_2022_4411_MOESM14_ESM.xlsx-vs_uninfected_only_Annotation-Gene_Symbol
Genes (1099): MMP15, GLOD5, AOC1, FUOM, AK1, ZNF784, ARF3, TSC2, ZNF787, ASIC1, CA5A, GRB7, MIGA2, ST6GALNAC6, EMP3, RETREG3, MED22, TUT1, STARD10, ZNF414, ERAL1, LMAN2, SRA1, DUSP26, CEBPD, WDR54, ITIH3, IL27RA, RHOT2, ERCC2, ZNF526, PYCR1, LMTK1, TSPAN17, TSPAN11, WDR46, SERPINF1, GYS1, PATZ1, RRAS, ZACN, PTP4A3, TFPT, LRRC56, TEN1, FCAMR, BCKDHA, ARRB2, U2AF2, IHH, GALE, SELENOO, BHLHA15, DUSP9, C3orf18, GREM2, TSPAN33, HGH1, H1-2, TSEN34, SHH, PSD4, MAGED4B, MAST1, RPS6KB2, INKA2, ABCB8, RBM15B, MOB2, HAAO, TRAPPC6A, NAGS, CPSF4, SBF1, THAP4, CHTF18, ICOSLG, APC2, CNPPD1, HCN4, SPHK2, ARHGEF18, DIRAS1, SLC25A39, UFSP1, PRR15L, PGLYRP1, MAP3K11, D2HGDH, SMIM1, CRYBG2, HSD17B10, KLHL36, DEDD2, PRR5, NAB2, ZNF76, SLC39A1, SARDH, VARS1, NAPRT, TPRA1, SLC28A1, FXYD1, PTX4, MGAT1, TMEM132A, PLXNB2, HDAC5, GPER1, ARL4D, SLC5A10, IBA57, IL1R2, ADAM33, FBXO31, PKNOX2, PGGHG, EVA1C, KCNG1, KCTD11, RASSF7, INTS1, C2CD4D, B4GALT7, FAM110A, PIGQ, ADIRF, HIGD2A, EGLN2, ADRA2C, RANGAP1, RAB15, SPATA2L, PEBP1, TRAPPC2L, CC2D1A, GUCD1, ZBTB22, HDAC11, VWCE, RABEP2, ZNF511, DRAP1, ITPKA, IL24, ZDHHC24, PUF60, PHC1, FADS2, TOMM6, ALKBH6, AGMAT, KCTD13, VPS51, TMEM201, UQCC5, PYM1, OGFOD2, GJB1, KATNB1, BRICD5, C16orf95, C1QTNF1, ZNF71, ADGRB2, APOC1, PITPNM1, FCSK, C2orf72, RASAL1, SMAGP, DRG2, ADORA1, CFAP90, RHPN1, CRY2, IFI35, ZBTB17, SLC25A42, ZNF688, MTCH1, AURKAIP1, CPN1, POLR3H, SAC3D1, FAAP100, SNPH, PER1, AMBRA1, CCDC61, PODXL2, UBXN6, SDF4, ADAM11, MXD4, IPO4, CYP27A1, TTC16, RFNG, PLEKHG6, ZNF133, CYP4F12, DGKZ, NDUFV1, TP73, SACK1G, PAK6, TKT, SPNS1, FBXO2, HDHD3, BORCS8, MCM2, CNFN, PMF1-BGLAP, ZSWIM4, PLEKHH3, ZNF524, STX10, MED16, VASN, KHDC1, MCM7, COL6A2, ORAI2, ENDOV, RBM10, MUTYH, EHMT2, SH2B2, CNP, MMP23B, GOLT1A, CORO7-PAM16, GSTT2B, ABHD17A, FETUB, TAB1, BOK, DHDH, PIDD1, QPRT, MTA2, TM7SF2, PHB1, ALAD, H4C12, ESRP2, PICK1, TBC1D24, PIH1D1, VAT1, KANK3, CIAO2B, IRF3, PRKAG1, FMC1, MTFP1, PLCXD1, PC, CAMK2B, MYL6B, ST3GAL3, ETNK2, TCIRG1, DAB2IP, TRAPPC5, NUCB1, SLC25A10, MRPL38, CLASRP, ATP5ME, ACSF3, GPANK1, RPS3, USE1, B3GAT3, C11orf68, CBLN2, SRRM5, LRRC45, ETV2, MRPS24, BCL2L12, CAPN5, SSBP4, MRPL34, PPAN, ATP6V0B, MAGED4, GAS6, SNX8, MEGF6, RASL10A, MRPL54, PROZ, NUDT1, PCYT2, ADAMTSL2, AKT1, TMED1, TCEA2, PPP2R1A, CCDC74B, SEPTIN5, DNAAF3, ACSS1, RALY, INPP5J, B9D1, SCO2, GSTP1, NENF, PCSK9, DNLZ, MAP3K15, XRCC3, ALDOB, ABHD8, BAHD1, PTOV1, DAPK3, CFAP73, HPS6, MBL2, USH1C, TGFB1, STAT6, POLRMT, OST4, INO80B, SSNA1, ZNF324, HYAL2, RASGEF1A, ALOX12, DGCR2, ZNF593, PFKL, PDZD4, LMAN1L, NOTUM, GSTT2, MRPS26, HNF4A, NRL, B3GNT7, ZNF687, ZDHHC1, B4GALT2, SCAP, HCFC1R1, INTS5, IRF2BP1, SLC12A7, ITPKC, MAPK12, APOC2, SENP3, VTN, TCAP, TMEM250, USP20, SERPIND1, MPND, TMEM259, KLHDC3, COX7A1, CEND1, RASA3, MOGS, ZNF428, SGSM2, SLC2A6, PLEKHJ1, COX5B, CTNNBIP1, DHX34, MCRIP2, DNAJC5, AGFG2, COMMD4, C2CD4A, PLXNB1, TMC6, PTCD1, PIK3R2, NOXO1, DDX54, USP11, TIGD5, IGFBP4, FBXO24, SFXN5, AQP7, MT1G, CD2BP2, GPSM1, JOSD2, CCDC24, AOC3, NGEF, TPPP3, KAT5, POLD4, CYS1, PEAR1, TNIP2, IDH2, PRDX2, TAF6L, ZCCHC3, MICOS10-NBL1, ELK1, APBA2, CCAR2, DRC4, RAB35, GADD45GIP1, MAGIX, GET4, DPYS, LRFN4, PLEKHF1, TXNRD2, ACADS, PSKH1, PXMP4, HNRNPA0, NDUFA2, CBLC, SH3BP1, ERLN, KCNIP3, MBD3, GRK6, ITM2C, CLCN7, PTPA, CD276, NR1H2, GPC1, DCAF11, TRIM47, TUBA8, FRMD1, NME4, URGCP-MRPS24, HTRA2, NTMT1, GRAP, NINJ1, ZC2HC1C, MRM1, CDK5RAP3, PTPRN, SMTNL2, ADGRA1, BEX2, CCDC137, STXBP2, CABP7, ASPG, GLI4, FKBP8, ZNF319, NDUFA3, SLC27A1, PNKD, RRP12, ALKBH7, RBM38, USP5, PROC, YIPF2, PEMT, PLCD1, TMEM256, COPE, SLC5A2, NMB, DHCR7, BLOC1S1, HAGHL, HDAC6, MGAT4B, RING1, CCDC85B, SZRD1, ENTPD6, NAXE, TRAF1, ZFYVE27, SLC52A2, CHST7, EGFL7, TOM1, DRC3, TACSTD2, ELOF1, RCC2, RIPOR3, ANGPTL4, TMEM216, ATXN7L2, NIPSNAP1, PKN1, BDH1, CRACR2B, DVL2, FGFR4, ARMC5, ZFAND2B, LRWD1, LZTS2, OLFM2, CTBP1, RAB17, H1-10, POLE4, RNF183, CCDC13, KLF16, CLPP, HEXIM2, WDR4, DECR2, F12, C3, DEFA1, SHROOM1, RPS3A, HSCB, TIMM17B, PTPRU, DOHH, SEC14L4, TYSND1, SMO, TJP3, RAB11FIP5, BIN1, ZNF768, GNL1, ZSCAN25, ARAP3, HPD, C4A, FBXL6, CATSPERZ, CPT1B, CUEDC1, SUV39H1, NPEPL1, IL23A, RAB11FIP3, ARHGEF1, TTLL12, ARID3C, ZC3H10, TMEM53, TIMP4, CDK4, AHCY, AMT, STAC, MELTF, HAO1, CISH, SMYD5, CAMSAP3, SNX17, EBP, LIG1, SLC25A29, PAM16, PHF23, FASN, TXN2, ZNF74, RUVBL2, SLC38A10, DPP7, KIF1C, KLC3, TTYH1, TBC1D17, MAF1, MVD, AIF1L, BAP1, CCHCR1, CORO7, CAPN1, MIB2, SH2D5, PARD6A, RAP1GAP, UBE2S, MAP1S, RGL2, COL26A1, ALOXE3, CRYGD, DHRS4, DPCD, ZNF496, DYNLT1, OPLAH, BOLA2B, TMPRSS6, NOC4L, HACL2, LAD1, SERPINA6, HDGF, CBS, SGSM3, PPOX, SLC26A1, IGFBP2, CLDN4, THTPA, RAB11B, NAGLU, EXOSC5, HAPLN3, ADAT3, SLC19A1, PM20D1, DERL3, SNX32, HSD17B8, HNF1A, BACC1, LLGL1, APBA3, GAA, PLXDC1, FIZ1, NDRG2, GUK1, FBXW5, CERS4, RBP5, LLGL2, RARRES2, TOMM40L, SHMT2, RXRB, FUZ, DDR1, NOSIP, FURIN, TEX22, PRKCSH, DHRS13, ADCK2, MAN1B1, MRPL11, CENPX, PAOX, ESRRA, CPSF1, RILP, BST2, RORC, CACTIN, S100A13, SERF2, BMF, MBLAC1, KRT25, SPR, ALDH1L1, SYT12, SNTA1, GRWD1, TCF7, PPP1CA, ZNF629, TRMT61A, ANKS6, ECHDC3, GPRC5B, MPST, RUSF1, HOMER3, TEDC1, CORO1B, SMARCB1, PMM1, IL11RA, UQCC3, HAL, UROC1, SKIC2, LTBP4, NOXA1, PTRHD1, EPS8L1, LMBR1L, SLC66A1, P2RX3, SPINDOC, TRPM4, TMEM72, RFXANK, TMEM141, FBXO44, PCBP4, NATD1, PYGB, DTX1, SLC12A9, CSMD2, NDUFA7, DNPH1, SPRYD3, ARRB1, PAQR4, EEIG1, SLC35H1, SLC38A5, EBF4, XYLT2, SEMA4C, EPHB4, GTPBP1, KRTCAP3, CIITA, SRRT, MIEF2, NUDT22, DNAAF8, FDXR, CRB3, NBL1, RPS6KA4, GMPPA, GSDMD, KLHDC4, SLC2A4, TMPRSS9, CADM4, VWA7, KCTD17, ARSL, LRRC61, MPP2, KLHL21, RPP25L, KLHDC7A, ZBTB7B, ZNF653, BAK1, PEX10, ARRDC2, PPP1R1A, METTL24, ACY1, CBX2, DOC2B, NOC2L, CCDC159, MYO7B, MZT2B, ZNF205, TEAD2, NPAS1, PLCD3, SHPK, SART1, VARS2, LCN15, RPUSD2, PXMP2, FXYD6-FXYD2, FASTK, LHPP, SEMA7A, RAB3D, TEAD4, TRAF2, DNPEP, TMEM134, ALDOC, TCF25, NFKBIB, PRSS8, NDUFB8, CIAO3, CCDC154, SEC61A1, STK11, FBXO41, H6PD, ZNF775, SEC14L2, SLC27A4, ITIH1, TP53I11, GCAT, FAM171A2, BCAR1, EEF2, ANKRD37, CA11, VILL, PFAS, PAXX, PCDH1, MYG1, CRELD2, SLC30A2, FES, ZNF324B, TMEM52, RADIL, RIBC1, RHBG, LPIN3, ANG, SMDT1, FDX2, PTMS, ATF5, CES1, SSTR3, KLHDC8A, APEX1, ADAM15, NSDHL, FRMD8, ASPDH, VKORC1, PSMG4, PLA2G12B, LARGE2, PRR19, ARFGAP1, GPRC5C, NEK8, MVP, HID1, REEP6, HMGCS2, MFSD12, TSSC4, RELB, CTU1, ISYNA1, PES1, SLC66A2, TAF10, EFNA3, HS1BP3, CXXC1, DNALI1, SPACDR, GPAA1, ATP5MK, ADPRS, CLIP2, OBSL1, CLBA1, MAN2C1, RAP1GAP2, KLHL25, OSBPL5, WBP1, BGLAP, SERPINF2, INHBC, ATP13A1, TMEM74B, MRPL41, BAD, NNAT, DPM3, G6PD, HIRA, S100A9, TP53I13, RHOBTB2, EXOSC6, OGFR, RTN2, COX8A, SERPINC1, KCNJ14, PFDN4, MACROD1, ATP13A2, SDHAF1, FAM89B, CAVIN3, SCRN2, PLG, HMGXB3, ISY1-RAB43, C16orf86, TELO2, DUS1L, URAD, LPCAT3, RABL6, PAK4, HIP1R, GAL3ST1, MCF2L, KIF12, SYMPK, CAPN10, H2AC20, TMEM38A, IP6K1, SPON2, CHPF, ANXA13, WDR13, KIFC3, DUS3L, ENTPD2, AIP, ATP2C2, HLA-DOA, TBL3, FPGS, TOLLIP, CPZ, DAPK2, PMF1, DUSP15, XAB2, GIPC1, ANAPC2, MCRIP1, CACFD1, TMEM222, NMRAL1, SERPINA1, RHBDF2, DOK4, FAAP20, SLC37A4, HMG20B, C19orf25, HGS, PHYHD1, PNKP, GNG3, PPDPF, LAMB3, PCOLCE, RCC1, FNDC4, ZNF581, GCDH, LSS, CIDEB, TSPAN4, TYRO3, DEAF1, NDUFS8, MROH1, STK11IP, SOD3, MYBBP1A, NCDN, TYK2, NLE1, ZMAT5, PTGES2, F2, RNF31, ZBTB42, DPP3, PET100, RPS6KA1, KCTD15, SLC4A2, IL34, MAPKAPK3, VPS18, SLC27A3, ZFP41, MAP3K14, GHDC, GGT7, SPSB3, BLVRB, C8orf82, PPP1R16A, ECSIT, DBN1, SLC38A12, FIS1, CIMAP1D, IGFALS, COX16, SIRT6, PWP2, PPM1F, NCAPH2, EML3, ABCA3, PSMD3, DLK2, PGAP3, DHX37, SLC2A8, ECI1, CCDC167, CAMK1, PHC2, UQCC2, ZMYND15, AGBL5, CD82, RAPGEF3, TREX2, ARHGEF2, AMPD2, MNMIP1, ALDH4A1, MRPS15, OSGIN1, SLC25A18, CLUH, FBXL16, CCDC22, GTF3C5, ERCC1, ZNF48, SLC75A1, CDK10, TBC1D22A, OGFOD3, RABAC1, HPCAL4, SPATA24, NUBP2, BOLA2, LRFN3, ZBTB3, SUMF2, TMEM160, GZMM, F10, KIF17, GLYCTK, ZNF837, HYAL3, LPAR2, FRAT1, AGPAT2, SPAG4, FXYD2, PHLDB3, UCK1, NADSYN1, ENGASE, PNPLA6, TCAF2, SCN5A, RHBDD3, SLC46A1, ABCA2, FZR1, C2CD4C, FLOT2, SLC25A1, DPH2, POLR2J, CSNK1G2, CAPG, ACADVL, NDUFB7, ARRDC1, SOAT2, C1orf53, PHETA1, URGCP, RND1, NELFB, ASPA, NTS, VWA1, SPINT1, GDF1, GPR157, HPN, FCHSD1, BRAT1, WFIKKN1, NUDT14, TMEM132B

Column: 12936_2022_4411_MOESM14_ESM.xlsx-vs_negative_only_Annotation-MyList; 12936_2022_4411_MOESM14_ESM.xlsx-vs_negative_only_Annotation-Gene_Symbol
Genes (117): RPS12, MRI1, DBI, NDUFC1, RPL15, RPL3, DAD1, ULK4, CYP26A1, MRPL57, FAM151A, SERTAD3, EIF3K, PRG2, MED28, BUD31, PSRC1, PSMG3, MRPL27, MRPS14, UQCC4, CKS2, C1QTNF2, RPS4X, PRDX6, WFDC3, RPL35A, CHCHD2, LGALS1, NNMT, DYNLT2B, GNG5, PHB2, KRT23, MMP7, HLA-DQA1, PNOC, ALYREF, RBX1, PPIH, AURKB, UBE2L6, MPC2, CD70, RPL10A, COA4, NDUFS5, TOMM7, LSM4, VPS25, RPS8, MGP, RPS27A, SNRPE, TRIM15, NDUFV3, STMN1, PTTG1, LCN2, KRTAP3-2, CCDC71, TROAP, RPS7, TMPO, APOA2, WNT2B, OPRPN, UBE2C, UQCRQ, ARPC4, UBD, TEDC2, CSNK2B, DTX3, H1-1, RDM1, KLK10, CKS1B, CLDN2, RPL23, PHF19, CCL2, AP1M2, MYBL2, SPC24, CCNB1, RPS25, TMEM138, RPL11, RPL30, FGF19, CCDC32, RPL14, NDUFS6, ITPA, ATP5MJ, PHYHIPL, PSMB1, PDLIM3, CDCA3, H2AX, SCG5, MEA1, EFCAB11, GINS2, KRT28, CDC20, MANF, SERPINA3, ATP5PD, TAX1BP3, RPA3, KRT5, HILPDA, HLA-DPA1, PRDX4, SFRP5

Column: 12936_2022_4411_MOESM11_ESM.xlsx-UP_Annotation-Gene_Symbol
Caption: both upregulated (e.g., RHO GTPase cycle and protein phosphorylation) (Fig. 4A and Additional file **11**)  Additional file 11. Term annotation and pathway enrichment analysis for genes significantly modulated in primary rhesus macaque hepatocytes infected with schizonts in comparison to uninfected bystander (negative) cells. This analysis was performed with Metascape. Source data associated with Fig. 4
Genes (679): ZNF766, ITGAV, RAB18, PRMT9, IQGAP1, TFPI, KMT2E, TM9SF3, HTATSF1, SLC35G1, HBS1L, OSBPL6, DIPK1A, ACKR4, PTGR1, IFIT3, ALDH1A1, SCAND3, GADD45A, ACAP2, XPOT, OPA1, CPEB3, INHBA, MARCHF7, TRAPPC11, STX7, CLIP1, CLDN12, KLHL42, ATP11B, URI1, ELMO1, ERMP1, NFIA, SLC71A1, PRKCI, TWF1, RAB3GAP2, ADAM21, CYP7A1, ANKRD34B, STXBP3, DNAJB4, NSD1, NLN, CYP1B1, DKK2, AMIGO2, TRIM23, ZNF28, SLC39A6, KLHL28, OSBPL11, OXR1, PNN, SLC46A3, UGDH, C6orf120, FBXO30, ANGPT2, PTP4A1, PLS1, SCAF11, SETD7, UACA, PCYOX1, MRC1, PRSS12, ADAM9, LGR5, CDC50A, INTS2, EMC1, TGFBR1, VPS13B, CEP83, ZNF302, ZNF485, STS, SPAST, BOD1L1, EXOC5, GRB14, GCLC, SLC7A2, MAPK14, SULT1C4, KLHL2, ARHGAP12, ATP2C1, SLC35A3, RSRP1, TRIM38, GALNT1, ZNF518B, ANKRD13C, HS2ST1, BMPR1A, TMX3, IFIH1, GPAM, DLG2, DMD, PROSER1, POGLUT3, ZRANB1, RAB6A, FPGT, RAI14, FBXW11, TSC22D2, ANKRD17, CUL2, STK38L, LRRFIP1, RBL1, DTNA, ADAMTS16, PNPT1, CXCL12, PTPN4, P3H2, KLHL7, ZNF449, IL1R1, COQ10B, CDC7, KIAA1217, PHF3, PLOD2, RALGAPA1, PIK3R4, GCNT2, ACADSB, IQGAP2, ADH1A, TMEM135, UGT2A1, NADK2, SLC41A2, XAF1, GSTA3, UBR2, BRCC3, PLCXD2, FRYL, MORC3, ZNF75D, IBTK, ZNF597, FOXN2, GNS, ZNF181, CCL5, NARS1, ZNF225, ENTPD4, SNX13, RBBP8, SLMAP, RANBP3L, GPRASP1, AK3, ZHX1, PIK3R1, PRR14L, DMTF1, PLD1, GLCCI1, ATL2, ZNF426, ENDOD1, MAP3K2, AGTPBP1, MTR, PTPN11, ZC3H11A, ZNF26, ERCC6L2, RDX, SERPINI1, JAK1, TMTC3, SHROOM3, GADD45G, HCFC2, IVNS1ABP, DCUN1D1, GMCL1, CDKN2B, LIG4, CASK, GLI1, WWC2, APOB, PLN, DAB1, KLF4, KCTD3, CEP120, MAP3K20, YOD1, FAM13A, NAMPT, NQO1, FAR1, ABLIM1, SF3B1, ATP13A3, MBD5, SCAMP1, JCAD, ITGB1, MAP4K5, MPDZ, CD163, BIVM, INTS6L, OXCT1, NAA25, ME1, PALB2, ZBTB11, SLC2A10, SERPINE1, SPTSSB, ZNF224, MBNL1, DLG1, SLC25A32, ITSN2, FANCM, ANGPTL7, NEXN, CSDE1, NUGGC, SLC17A8, FGF7, MEF2C, ZFC3H1, TRIM24, STAT1, PIK3CB, ENPP5, DEPTOR, WDR44, MBOAT2, YME1L1, BCLAF3, MAP2, MINDY2, RSPRY1, HSPA13, NEK1, UGP2, PTGR2, ATF2, SLC30A9, OSTM1, AZI2, CCDC126, TIMP3, GOLGA5, STRBP, LATS1, PLCE1, LGR4, WASHC4, KDM7A, CCSER2, SLC40A1, HRH4, COBLL1, UTRN, CLIP4, APPBP2, DNAJC6, ARHGAP42, CLASP2, GOLIM4, ZNF83, VPS50, N4BP2L2, KIAA0586, SRP54, SACM1L, MAGI3, SKIL, SIPA1L2, BACH1, LPL, CCDC68, SGK3, PKP2, USP47, GMFB, SLC6A1, LNPEP, ZFPM2, ACE2, SMC3, YES1, SNX4, PJA2, SWAP70, ZEB1, RNF14, MMUT, ZFP62, LACC1, CLCN3, SETX, CAPN7, ADAMTS4, CORIN, DNAJC13, ZNF407, ARID4B, GLCE, SLAIN2, MOSPD2, UHRF2, RANBP6, AHCTF1, PI4K2B, MFSD1, FNDC3B, GNG12, KLHL5, C2CD5, BMPR2, GPATCH11, EIF4G3, ABCD3, TSNAX, FGB, WDR11, POLI, STXBP5, TEX2, DNAJB14, NCKAP1, SLC9A2, ANAPC4, AFF1, DENND4A, SCD, GALC, SGCB, ARRDC3, ACSL4, RPS6KC1, TGFB2, MEF2A, B4GALT6, YPEL2, TRIB1, ADAM10, SLC17A5, PLCB1, RECQL, BLZF1, BDKRB2, PNRC2, OSGIN2, MALT1, HSPA4, BIVM-ERCC5, KIF5B, MTM1, IRS1, RAB3GAP1, DCAF17, CAV1, PNISR, SKIC3, ADH1B, TMEM47, ZNF33B, SNX10, RAB8B, KIAA0232, TTLL7, ZNF180, DUSP6, TRMT1L, ARFIP1, SLC16A12, RETSAT, PLK2, ARHGEF6, PGM2L1, ASPH, DOCK1, ZNF566, NAPB, SLF2, PRKCH, ERBIN, TGFBR3, ACSL1, SLK, RPS6KB1, UVRAG, GNAI1, TFRC, FILIP1L, WWC1, IFIT1B, GOLM1, CCL19, ENPP2, UFL1, MIA2, ALPK1, SHOC2, EPRS1, CD164, DDX3X, YTHDF3, ERBB4, TACC1, DOCK11, DAAM1, VAMP7, ZNF451, SEC63, ELOVL6, CXCL9, SEL1L, MPP7, ADGRF5, STX17, JAK2, APC, PPP4R3B, KIF13A, TTN, RABEP1, ZZZ3, ALDH1L2, PKN2, PPM1B, NAA30, KLF7, NR1D2, LIPH, PIK3CA, TMEM255A, SUCLA2, CMTM6, ATP6AP2, USP25, KRIT1, FAM171B, MAN2A1, CCDC141, CEPT1, TCF12, AGPS, KIF3A, GRAMD1C, ALG11, RRM2B, TCAF1, CAMK2D, SLC39A8, TIGD7, ADAMTSL3, ENPP4, USP8, IPO11, SNX14, SLC25A30, ACSL3, VPS4B, DNTTIP2, SCFD2, MYO1B, ENPP1, TRIP11, PWWP3B, PRKACB, TMED5, CLIC2, PTPDC1, GHR, STT3B, NUMB, VPS36, DPP8, SLC16A1, ZNF615, KLHL8, CYP1A1, TEC, CCDC47, MFSD6, PLXNA2, USP15, ROCK1, NMD3, ZNF879, GOSR1, MTX3, MEGF9, PALS1, GAN, PTPRM, B3GNT2, TRIM6, SNTB1, EHBP1, KDM5A, CD36, CCAR1, SPARCL1, TMEM154, ZNF614, KIF27, AGTR1, ITSN1, GSAP, SERINC1, TBC1D23, ZNF146, CHN2, SAMD8, ZNF23, EOGT, HERC4, RNF128, RABGAP1L, ZMPSTE24, NCOR1, SLC30A5, DDX60L, RB1, KITLG, TVP23B, GOLGA4, HACE1, TASOR, METTL14, CRLF3, ICAM4, CCDC6, SGMS2, TBK1, CDC37L1, ZC3H13, TRIM22, BAZ2B, ANKRD1, KIDINS220, DLD, SCYL2, MITF, IFIT2, UGT2A2, PELI1, EFR3A, HACD2, CNTF, SLC1A1, PGGT1B, ITGA1, TUT7, SMC6, YIPF6, CMPK1, GPRASP3, RND3, C8orf44-SGK3, ATRX, TAOK3, SCFD1, HLF, PCDH20, USP7, FLT1, TMOD2, ZNF600, GBE1, ITPR2, LMBRD2, LRRN3, DNAJC10, CD2AP, PPP1R12A, NNT, ITGA6, CCDC66, TCAIM, FGG, DIPK2A, ST8SIA4, PALM2AKAP2, DIXDC1, VPS54, CUL3, ERI2, MAP3K7, BTRC, GSKIP, ABCA5, COG6, SCARB2, GPCPD1, CLDN14, MTMR6, ZNF514, PLS3, SANBR, H2BC21, PDHX, OTUD1, RGS1, RNF6, ALCAM, RNF19A, MAML2, NAA50, NIPA1, SBNO1, EDEM3, ABRAXAS2, API5, LEFTY1, SLC38A2, MTMR10, HECTD2, MYO6, FEM1C, AMMECR1, SAMD9L, PRPF39, MINAR1, CEP152, ZNF281, SH3D19, BLTP3B, SEC24B, GOLT1B, ICE1, NIN, TBCK, FAM91A1, CREBZF, ETNPPL, GLYATL1, DDAH1, RPAP3, SORBS1, SERAC1, FAM199X, WDFY1, ACSBG1, JRKL, GNAQ, ADH7, C2orf69, SNRK, PAQR3, DKK3, RB1CC1, PLEKHH2, LRRC8D, GDAP1, PDS5B, CAB39, SS18, PHTF1, MBTPS2, NCOA3, PHLDB2, DSG2, CHD9

Column: 12936_2022_4411_MOESM11_ESM.xlsx-DOWN_Annotation-MyList; 12936_2022_4411_MOESM11_ESM.xlsx-DOWN_Annotation-Gene_Symbol
Genes (505): CCNB1, SLIRP, RNF5, SLC25A47, SERPINA3, C1orf122, PPIH, KRT28, HLA-DMA, RAB34, U2AF1, NDUFS7, HLA-DMB, CAPNS1, ATP5MG, MRPL28, UXT, COX6B1, NNMT, MEA1, TRAF4, MT1X, RPS15, MT1M, RPS13, EXD3, C8G, NDUFB9, GFUS, ALYREF, CARHSP1, NDUFS6, MGMT, TPI1, SAPCD2, RACK1, SACK1F, CHCHD2, LAGE3, TEKT2, EEF1G, TMOD1, BBC3, RPL30, RPL39, HDHD5, DCXR, TRIP6, RPL10A, CD70, DYNC2I2, CCL16, TMEM35A, RGS14, CLDN2, SEC61B, SLPI, TIMM13, MRPL27, RPL29, SCTR, RPL12, TMEM138, DDAH2, POLR2I, ATP5F1D, FKBP2, MIF, LSM7, DAXX, CYB5A, RPS11, MCAT, TMEM176A, PLPP2, PSMB1, H1-4, DES, UBXN11, RPL8, TMSB15A, RPLP2, RPL23, GET3, RPS5, KRT19, UQCRQ, PHPT1, DDX41, RPL35, STYXL1, TMPO, LEAP2, KDF1, ARSI, POLD2, BMP7, HPX, MT2A, TOMM40, PGLS, COA4, AP1M2, WNT2B, LRG1, PTDSS2, CRYAB, RND2, MRPL17, RPS28, EMD, MRPL4, THOC6, RPL35A, MASP2, MICOS13, SCAND1, TMEM208, WDR45, DBI, STMN1, RPL10, RPL24, ITPA, CFAP410, H4C3, B9D2, DDT, MVB12A, CHLSN, NME2, UBA52, OXT, ATP5MC1, MMP11, MS4A8, APOE, ATP5MC2, AKR1A1, MZF1, RHOD, COPRS, HLA-DQA1, EEF1D, PRRG2, WDR18, HOGA1, AKR7A3, KIF22, KLK10, RPP25, CCDC71, TRIM15, WFDC3, VPS28, ULK4, RPL32, ACER1, RPS15A, MRI1, KRTCAP2, WDR83OS, MRPL55, ZNRD2, GPX1, PRDX6, RPL28, RPS17, HSPBP1, ATP5MF, RNASEH2C, CCL21, DPM2, NUDT16L1, CKS1B, QPCTL, STRA6, RPS8, FGF19, TESC, CLDN7, EXOSC4, DNAAF19, RPL15, MANF, RIPPLY1, ATP5PD, RNH1, RPS23, LGALS9, PHYHIPL, RPS29, RDM1, NDUFS5, HYI, RPL37A, CDKN2A, LGALS7, EFNA4, RPS25, ARF5, POLR2L, MRPS12, MMP7, SCG5, ESPN, FBL, RPS20, EPO, TROAP, RPS12, SNRPB, RPL27, YDJC, C1QTNF2, RASL11A, MPDU1, RPL18A, CYTH2, ENKD1, GNAT2, NAGK, IFITM2, IL2RG, ZNHIT1, CDCA3, RPS18, MRPL24, TMEM82, LRRC73, GFER, RPL13A, SLX1A, HLA-DPA1, PSRC1, LGALS9C, TMEM205, DCTPP1, PHF19, SF3B5, TMSB15B, GAMT, TWF2, FLYWCH2, SNRPD2, GEMIN8, ST3GAL4, SAMD14, NELFE, CIB2, TM4SF5, COX7A2, DAD1, PMVK, FAU, GCHFR, GALK1, CLDN3, BUD31, PTTG1, HLA-DRA, TIPE1, ETV7, CNIH2, MPC2, NDUFB11, SERTAD3, RPS10, EIF6, ID3, RPS27, PFDN5, STAR, RPS16, CENPM, PRDX5, UBE2L6, FAM151A, RPL14, RPL41, PNOC, H2AX, KRT5, TAX1BP3, MGP, CCDC124, PRDX4, TIMP1, GLB1L2, CHCHD5, IMMP1L, PHB2, TMEM238, UBD, CAPN6, MRPL53, CKS2, AKR7A2, DUSP23, CRYL1, H2AJ, SNRPE, PRG2, RBX1, COX4I1, NR0B2, HLA-DQB1, RPS4X, EIF4EBP1, ISOC2, RAB43, IRF7, SIVA1, NDUFA11, APRT, LTB, SPC24, AMBP, EIF5A, FKBP11, MYBL2, NDUFA13, OPRPN, RPS2, RPL19, KCNG2, MT1H, HLA-DRB1, SFRP5, DGCR6, NPM3, CD74, EIF3K, SLC25A6, MRPL57, OSCP1, BIK, NUTF2, GRAMD2A, HINT1, PAFAH1B3, NDUFV3, RNASEH2A, H1-1, MRPL23, PSMG3, EFCAB11, FBXW9, DEGS2, PEX11G, FKBP10, ROMO1, RPL13, RPL22L1, PTRH1, RPL23A, ECH1, COXFA4L2, ADRM1, RTKN, GATD3, MRPL12, S100A1, KRTAP3-2, LGALS4, UBE2C, UBL5, C1orf210, ARPC4, RPL11, RPL3, PPIE, KHK, RPL36, RFLNA, APOA2, MED28, MDK, TMSB10, RPLP0, BAX, TNFRSF12A, MRPL37, GJB4, UQCR11, SDSL, RPL34, RPS7, SLC22A1, YIF1B, GNG5, IFI27L2, PHGDH, LIMD2, BCL7C, BCAS4, SSR4, TEDC2, BANF1, TMEM258, DNTTIP1, LAMTOR4, ERF, WDR86, POLR2F, GINS2, MRPL2, SLC52A1, ABHD14A, HILPDA, SOCS1, RPSA, MLST8, FUS, RPLP1, MAD2L2, PDLIM3, COMTD1, CYP26A1, MRPS14, ROGDI, SIGIRR, TREH, AURKB, GNB2, MT1E, DYNLT2B, TOMM7, PSMB3, CDC20, CHKB, GIT1, DYNLRB2, SH2D3A, NME1-NME2, EVA1B, NOP53, LGALS1, CUTA, DTX3, RNF181, RPL27A, ATAD3A, RPL37, NT5C, PSMB6, ASGR2, VPS25, SPHK1, NPB, ARPC1B, REX1BD, TRMT112, NME1, RPL17, SH3GLB2, PRMT1, CCDC32, RPS14, DDX49, PSENEN, NME3, LSM4, KRT23, PTMA, SERPINA4, FOXA3, LSM2, ATP6V1F, TSPO, RPS26, ZNF500, FBLN1, SLX1B, SYTL1, UBTD1, RPS27A, NDUFC1, FCMR, CDC34, NSMF, COX6A1, CCL2, ARK2C, RPL39L, CSNK2B, C12orf57, UQCC4, ASGR1, RPA3, LCN2, FBXL15, ATOX1, RPL18, RPS9, ETFB, EIF3F, MRPL52, RPS21, RPS19, TMIE, ATP5MJ, CCDC3, PEX16, HOXB9

Column: 12936_2022_4411_MOESM7_ESM.docx-0-Gene_symbol
Caption: cells vs. negative cells showed some overlap for the 25 most upregulated (e.g., CXCL19, ADH**7**)  Additional file 7. Most up- and down-regulated genes in primary rhesus macaque hepatocytes infected with P. cynomolgi schizonts in comparison to uninfected bystander (negative) cells. Supplemental table associated with Fig. 1
Genes (50): CCL19, GNAT2, HRH4, MAP2, ACSBG1, MEF2C, SLPI, GLI1, PLCE1, TMIE, FGF7, LGR5, CCL5, FAM171B, TMEM255A, STAR, RASL11A, ADH7, PRG2, MINAR1, LRRN3, ACKR4, SLC16A12, CCDC71, C1QTNF2, GCLC, MMP7, H1-1, TRIM15, TTN, KLK10, STRA6, ARK2C, CDKN2A, GRAMD2A, H1-4, ADAM21, HOXB9, OPRPN, RGS1, RANBP3L, SLC17A8, H4C3, ADGRF5, NPB, LGALS7, DLG2, DNAAF19, C1orf210, WDR86
